Gene lists read by software from the paper's tables and supplementary files (Rummagene). Names were converted to human gene symbols, whatever the organism studied; row order is not kept.

Genes (2381): A4GALT AAMP AAR2 AARSD1 AASDH ABCB10 ABCC2 ABCE1 ABCF2 ABHD18 ABL2 ABRACL ABRAXAS1 ABT1 ABTB2 ACADM ACAT2 ACBD5 ACLY ACOT9 ACRBP ACSF2 ACTB ACTN2 ACTR3B ACTR5 ACVR2B ACYP2 ADAM23 ADAR ADCY1 ADD2 ADD3 ADH5 ADI1 ADM ADPGK AEN AFAP1L1 AFF4 AGGF1 AGO2 AGO4 AGR2 AHCTF1 AHCYL2 AHNAK2 AHSA1 AIF1L AK1 AK2 AK4 AKAP13 AKR1B1 AKR7A2 AKR7A3 AKR7L ALDH18A1 ALDH1B1 ALDH1L2 ALDH3A2 ALDH4A1 ALDH6A1 ALG1 ALG14 ALG5 ALG9 ALKBH1 ALKBH6 ALOX12B ALOXE3 ALPK2 ALYREF AMIGO2 AMMECR1L AMPD3 AMPH AMZ2 ANAPC5 ANGPT2 ANKDD1A ANKIB1 ANKRD12 ANKRD13A ANKRD16 ANKRD33B ANKRD36 ANKRD36B ANKRD36C ANP32A ANXA2 ANXA4 ANXA9 AOPEP AP2A2 AP3S2 AP4S1 APBB2 APCDD1 APLP1 APOBEC3F APOL1 APOL2 APOL6 APOO APPBP2 AQP3 AQR ARF3 ARG2 ARHGAP26 ARHGAP32 ARHGAP9 ARHGEF12 ARHGEF16 ARHGEF2 ARHGEF25 ARHGEF39 ARID4A ARID4B ARID5B ARIH1 ARIH2 ARK2C ARL15 ARL4D ARL6 ARL9 ARLN ARMC2 ARMC7 ARMC9 ARMH3 ARNT ARPC4 ARPC5L ARPIN ARRDC3 ASAP1 ASB1 ASB13 ASB8 ASIC1 ASL ATF2 ATF3 ATF5 ATF6 ATM ATOH8 ATOX1 ATP10D ATP13A1 ATP2B4 ATP5MC1 ATP5MC3 ATP5ME ATP6V0A1 ATP6V1F ATP8B3 ATXN2 ATXN7L1 AURKB AVEN B3GALNT2 B3GNT2 B3GNT5 B4GALNT1 BABAM2 BACE2 BAG3 BAHD1 BAIAP2 BAMBI BANF1 BATF2 BAZ1A BAZ2B BBOF1 BBS1 BBS4 BCAR1 BCAR3 BCAS3 BCCIP BCL2 BCL2A1 BCL2L2 BCLAF1 BCS1L BECN1 BEND3 BEND6 BFSP1 BICD1 BICD2 BICRAL BIRC5 BLMH BLOC1S4 BLTP1 BLVRA BLZF1 BMAL2 BMP2 BNC2 BNIPL BORCS5 BORCS7 BORCS8 BPGM BPNT1 BPTF BRK1 BRMS1 BRPF1 BRWD1 BSG BST1 BTAF1 BTBD9 BTC BTN2A2 BTN3A1 BTN3A3 BUB3 BUD13 BYSL C11orf16 C14orf93 C15orf40 C16orf86 C1GALT1C1 C1QTNF6 C1R C1RL C1S C1orf122 C1orf21 C1orf226 C1orf35 C2CD2 C2CD3 C2orf15 C2orf68 C3orf52 C4orf33 C5orf15 C6orf89 C8orf33 C8orf58 C8orf76 CA12 CAB39L CABLES1 CABP1 CACNA1G CACNB2 CACYBP CALCOCO1 CAMK2B CAMK2G CAMK2N1 CAPN5 CAPRIN1 CAPZB CARF CARMIL3 CASKIN2 CASTOR1 CAVIN1 CBR1 CBR3 CBX1 CBX5 CBX8 CBY1 CC2D2A CCDC137 CCDC157 CCDC158 CCDC184 CCDC186 CCDC200 CCDC28A CCDC39 CCDC62 CCDC7 CCDC85B CCDC9B CCN1 CCNB1 CCND3 CCNDBP1 CCNG2 CCNYL1 CCT2 CCT3 CCT5 CCT6A CCT6B CD59 CD63 CD83 CDA CDC20 CDC25A CDC25B CDC40 CDC42BPA CDCA3 CDH1 CDH24 CDH26 CDH3 CDH6 CDK19 CDK2AP2 CDK5R1 CDK9 CDKL2 CDKN1A CDS2 CDV3 CDYL2 CEBPD CEBPZ CENPA CENPM CENPN CENPP CENPS CENPV CENPW CENPX CEP112 CEP126 CEP19 CEP350 CEP57L1 CEP68 CEP85L CERS5 CFAP20 CFAP44 CFAP70 CFL1 CHCHD2 CHCHD4 CHD1 CHD1L CHD2 CHD4 CHD6 CHGB CHPF CHRD CHRNA3 CHRNB1 CHST11 CHTOP CHURC1 CIART CILK1 CIRBP CKAP2L CKS2 CLASRP CLCF1 CLCN3 CLDN11 CLDN12 CLDN6 CLIP1 CLIP3 CLIP4 CLMN CLSTN2 CLTC CLUL1 CMC2 CMTM7 CMTM8 CNNM1 CNNM2 CNNM4 CNOT2 CNOT4 CNPPD1 CNR1 CNST CNTD1 CNTNAP1 COA1 COA3 COA4 COA6 COG3 COG5 COG8 COL14A1 COL5A2 COL6A1 COL7A1 COL9A2 COL9A3 COMMD1 COMMD10 COMMD5 COMMD7 COPA COPS6 COQ10A COQ5 COQ7 CORO1C CORO2A COX17 COX20 COX5B COX6A1 COX8A COXFA4L2 CPLANE2 CPNE5 CPVL CRACD CREB1 CREB3L1 CREB5 CREBBP CREBL2 CRIPT CRISPLD2 CRKL CRY1 CRYZL1 CS CSE1L CSF1 CSMD2 CSRP2 CSTB CTBP1 CTBP2 CTBS CTC1 CTCF CTNNAL1 CTR9 CTSK CTTN CTTNBP2NL CUL1 CUL4A CUTC CX3CL1 CYB561D2 CYB5B CYB5R1 CYB5R5 CYCS CYP20A1 CYP27B1 CYP46A1 CYREN CYTH3 DAP3 DAPK2 DARS1 DBF4B DBNDD2 DBNL DCAF13 DCAF17 DCAF4 DCLRE1A DCLRE1B DCP2 DCTPP1 DDHD2 DDIT3 DDR2 DDX17 DDX18 DDX42 DDX5 DEDD DEF8 DELE1 DENND2A DENND4A DENND4C DENND5A DEXI DGKE DGUOK DHCR24 DHDDS DHRS2 DHRS4 DHX34 DHX40 DHX9 DIDO1 DIO2 DIP2B DIRAS1 DISP2 DKK3 DLGAP1 DLL4 DLX3 DLX4 DMAC2L DMC1 DMGDH DNA2 DNAAF9 DNAJA1 DNAJB11 DNAJB13 DNAJB4 DNAJC13 DNAJC14 DNAJC18 DNAJC27 DNAJC30 DNAL1 DNM1 DNPEP DOCK3 DOK3 DOK6 DOLK DONSON DOP1A DPF1 DPH2 DPH5 DPH6 DPY19L2 DPYSL2 DRAXIN DRC9 DSN1 DSTN DTNA DTNB DUSP1 DUSP10 DUSP12 DUSP16 DUSP2 DUSP3 DUSP5 DUSP6 DUT DYM DYNC1LI1 DYNC1LI2 DYNLL1 DYNLL2 DYNLT2B DYRK1A EAF1 EARS2 EBNA1BP2 ECM1 EDA EDN1 EEF1AKMT1 EFCAB13 EFHD2 EFTUD2 EGLN3 EGR1 EGR2 EGR3 EIF2A EIF2AK2 EIF2AK3 EIF2B1 EIF2B3 EIF2B5 EIF2S3 EIF3I EIF4A3 EIF4B EIF4ENIF1 EIF4G1 EIF4G3 EIF5 EIF5A EIF5AL1 ELL ELMOD1 ELOA ELP5 EMC1 EMC3 EMC7 EMC8 EMG1 EMP2 ENPP1 ENPP2 ENSA ENTPD4 ENTPD5 ENY2 EOGT EP400 EPB41L1 EPC1 EPHA10 EPHA2 EPHB1 EPHX1 EPHX3 EPM2AIP1 ERCC2 ERMP1 ERN1 ERO1B ESRP1 ESYT1 ETAA1 EVPL EWSR1 EXOC6B EXOSC1 EXOSC3 EXOSC7 EXT1 EZR FAF2 FAM111B FAM114A2 FAM149B1 FAM151B FAM161B FAM174B FAM185A FAM222A FAM222B FAM227A FAM227B FAM32A FAM43A FAM50B FAM53A FAM53C FARP2 FASTKD5 FBLIM1 FBLN1 FBXL12 FBXL18 FBXL2 FBXL20 FBXO3 FBXO31 FBXO32 FBXO34 FBXO45 FBXW10 FDFT1 FDPS FECH FGF11 FGF12 FGF9 FGFR3 FHIP2A FHOD3 FKBP7 FKRP FLCN FLT4 FMNL3 FN3KRP FNBP1 FNBP4 FNIP1 FNTA FOS FOSB FOSL1 FOSL2 FOXJ3 FOXN3 FRAT2 FRMD3 FRMD5 FRMD8 FSAF1 FST FTSJ1 FTSJ3 FUCA1 FUS FXYD5 FZD1 G3BP1 GAB1 GABBR2 GABPB2 GAD1 GAL3ST4 GALK1 GALM GALNT12 GALNT14 GANC GAR1 GARIN1A GARNL3 GAS2L1 GAS2L3 GATA2 GATA6 GATAD2A GATC GBP2 GCNT2 GDF9 GDI2 GDPD1 GEM GFI1 GFM2 GFPT2 GGCT GGNBP2 GINM1 GINS3 GJB2 GJC1 GK5 GLB1L GLI1 GLI2 GLIPR1 GLIPR2 GMPS GNB3 GNB5 GNL3 GNPTAB GOLGA5 GOLGB1 GOLPH3L GON4L GORAB GOSR2 GOT2 GP1BA GPAA1 GPALPP1 GPATCH11 GPATCH4 GPBP1 GPHN GPHRB GPN3 GPR137B GPR155 GPR156 GPR160 GPR176 GPR19 GPR83 GPRC5A GPX1 GRAMD1C GRB2 GRIN2C GRIP2 GRK3 GRPEL1 GSK3B GSTM2 GSTO1 GSTO2 GSTP1 GTF2A2 GTF2H5 GTPBP8 GUSB H2AC11 H2AC20 H2AC8 H2AX H2AZ1 H2AZ2 H2BC11 H2BC15 H2BC18 H2BC21 H2BC26 H3-3B H4C5 H4C8 H4C9 H6PD HADH HAPLN3 HAS3 HAUS8 HBEGF HCFC1 HDAC1 HDAC4 HDGF HEBP1 HERC4 HEXIM1 HEYL HGH1 HIF3A HIGD2A HILPDA HIPK3 HIVEP3 HLCS HM13 HMBS HMCES HMGB1 HMGB2 HMGCL HMGCS1 HNRNPAB HNRNPC HNRNPDL HNRNPF HNRNPH1 HNRNPH3 HNRNPL HNRNPM HNRNPU HOMEZ HPS5 HPS6 HPX HS6ST1 HSD11B2 HSD17B13 HSP90AB1 HSPA12B HSPA6 HSPB9 HSPE1 HTRA1 HYDIN ICA1L ICAM1 ID1 ID3 ID4 IDH1 IDI1 IER2 IFFO2 IFI6 IFIT1 IFIT2 IFIT3 IFIT5 IFNLR1 IFT20 IFT38 IFT52 IFT54 IFT70A IGDCC4 IGF2BP3 IGFBP3 IGFBP6 IGFLR1 IKZF5 IL10RA IL10RB IL17RC IL17RD IL1R1 IL6R ILDR2 ILF3 ILRUN IMP3 IMP4 INA INAFM2 ING1 ING4 ING5 INO80 INO80C INPP1 INPP4A INPP5B INSIG2 INTS14 INTS15 IP6K2 IPO4 IPO7 IPO8 IQCC IQCN IRAK2 IREB2 IRF2 IRF2BP1 IRF2BPL IRF9 IRS2 IRX5 ISG20 ITFG2 ITGA10 ITGA11 ITGA7 ITM2B ITPKA ITPRIP ITPRIPL1 ITSN1 JADE1 JAG2 JAK2 JMJD6 JMY JPH4 JPT1 JSRP1 JUN JUNB KANK2 KANSL3 KAT14 KATNAL1 KATNBL1 KBTBD4 KBTBD6 KBTBD7 KCNB1 KCNC1 KCND1 KCNG1 KCNN3 KCTD11 KCTD20 KCTD5 KCTD6 KCTD7 KDM2A KDM5B KIAA0319 KIAA0319L KIAA0930 KIAA1328 KIAA1549L KIAA1958 KIF18A KIF1C KIF26A KIF27 KIF3A KIF5A KIF7 KIFAP3 KIT KLB KLF10 KLF11 KLF3 KLF6 KLF7 KLHDC1 KLHDC10 KLHDC2 KLHL12 KLHL15 KLHL18 KLHL21 KLHL24 KLHL26 KLHL27 KLHL41 KLHL42 KLHL5 KLHL9 KMT2C KMT2E KNSTRN KPNA2 KPNA5 KRT10 KSR2 KTI12 LAMB2 LAMC2 LAMTOR5 LANCL2 LARGE1 LARP4B LATS2 LAYN LBR LCAT LCN2 LDAH LDLR LDLRAP1 LEPR LEPROT LETMD1 LFNG LGALS8 LGALS9 LGALSL LGI3 LGSN LHFPL6 LIMD1 LINGO1 LIPA LIPG LIPH LMBRD1 LMLN LMTK2 LOC122539214 LOC400499 LOXL2 LOXL3 LPIN2 LPXN LRCH3 LRCH4 LRFN1 LRP6 LRP8 LRPAP1 LRPPRC LRRC28 LRRC3 LRRC34 LRRC4 LRRC42 LRRC47 LRRC7 LRRC8A LRRC8C LSG1 LSM10 LSM3 LSM7 LTB4R LTBP2 LUC7L3 LURAP1 LXN LYPD3 LYRM2 LYRM7 LYSMD1 LYSMD4 LYST LZIC MACROD1 MACROH2A1 MAEA MAFG MAMLD1 MAN1C1 MAP1B MAP2K5 MAP3K13 MAP3K6 MAP3K9 MAP4K4 MAP7D3 MAPKAPK3 MAPRE2 MARCHF3 MARCKSL1 MASP2 MBD4 MBOAT2 MCAM MCC MCF2L2 MCU MCUB MDGA1 MEA1 MED1 MED10 MED17 MED20 MED28 MED29 MED4 MEI1 MEIOC MEIS3 MELTF MEPCE MERTK METTL13 METTL17 METTL3 MEX3B MFAP5 MFGE8 MFSD2A MFSD6 MGA MGAT4A MGME1 MIA2 MICOS10 MIDEAS MIDN MIEN1 MIGA1 MIMS2 MINDY1 MISO1 MITF MKRN1 MKS1 MLF2 MLH1 MMP25 MMRN2 MORC3 MORN3 MORN4 MOXD1 MPDU1 MPHOSPH10 MPP1 MPP7 MPPE1 MPRIP MPZL1 MRM2 MRM3 MRNIP MRPL1 MRPL11 MRPL14 MRPL40 MRPL43 MRPL48 MRPL51 MRPL58 MRPS12 MRPS23 MRPS24 MRPS26 MRPS35 MRPS7 MRTO4 MSANTD1 MSI2 MSMO1 MSN MTBP MTCH1 MTCH2 MTERF4 MTHFD1 MTHFD1L MTHFS MTMR11 MTMR4 MTOR MTSS1 MTSS2 MUC1 MUC3A MUS81 MX2 MXI1 MYD88 MYDGF MYL12A MYLK4 MYO16 MYO1D MYOZ3 N4BP1 NAA16 NACC2 NAGS NANS NASP NBEAL1 NBL1 NBPF12 NBPF19 NBPF3 NBR1 NCAPD2 NCAPG NCBP2 NCMAP NCOA2 NCOA5 NCOR1 NDC80 NDUFA1 NDUFA8 NDUFAF1 NDUFAF3 NDUFAF8 NDUFB2 NDUFB3 NDUFB8 NDUFB9 NDUFC2 NDUFS3 NDUFS5 NDUFV1 NDUFV2 NEB NECAP1 NECAP2 NEDD4 NEDD4L NEDD8 NEDD9 NEFH NEK3 NELL2 NEMP1 NEMP2 NES NEU3 NF2 NFATC2 NFIX NFKBIE NFS1 NFX1 NFYC NGDN NHLRC3 NID1 NIFK NIN NIP7 NIPAL3 NKRF NKX3-1 NLRC3 NLRX1 NMI NMNAT1 NOA1 NOLC1 NOP14 NOP16 NOP2 NOP56 NOP58 NOS2 NPC2 NPEPPS NPR3 NPTX2 NPTXR NQO1 NR1D1 NR1D2 NR2C1 NR2C2AP NR4A1 NR4A3 NRARP NRIP3 NRL NRXN3 NSA2 NSD2 NSD3 NSUN4 NSUN7 NT5C NTMT1 NTNG2 NUAK2 NUBP1 NUDC NUDT13 NUDT15 NUFIP2 NUP210L NUP50 NUP62 NUP85 NUP88 NUP98 NUSAP1 NUTF2 NXF1 NXNL2 NXPE3 NXPH3 NXT1 OAF OASL OAZ1 OBSL1 OCIAD2 ODF2 OGFOD1 OGG1 OGT OLFML2B OLFML3 OMG OPRD1 OPTN OSCP1 OSR2 OTUD3 OTUD7B OXCT1 OXSM PA2G4 PAAF1 PABIR3 PABPC4 PABPN1 PAICS PAK1 PANK2 PAPOLG PARL PARP12 PARP16 PARS2 PASK PBLD PBX1 PBX4 PC PCDHB7 PCDHGB7 PCF11 PCID2 PCSK4 PCSK5 PCYOX1 PCYOX1L PDCD2 PDCD6 PDCL3 PDE10A PDE12 PDE4D PDE8B PDSS1 PDZD11 PDZD2 PEBP1 PEDS1 PEF1 PELP1 PER2 PER3 PET117 PEX11A PEX3 PEX39 PEX5 PEX5L PFAS PFDN2 PFKFB3 PFKFB4 PFKM PFN1 PFN4 PGAM5 PGAP2 PGBD5 PGD PGF PGM2L1 PHACTR3 PHACTR4 PHB1 PHC1 PHC3 PHF13 PHF19 PHF21A PHF24 PHF3 PHF5A PHF7 PHLPP2 PHYHD1 PIANP PIAS1 PIF1 PIGA PIGG PIGZ PIH1D1 PIH1D2 PIK3AP1 PIK3C2A PIK3CA PIKFYVE PIP4K2A PIP4K2C PIP5K1A PITHD1 PITPNM3 PIWIL2 PKD1L1 PKNOX1 PKP4 PLA2G4C PLAGL1 PLAU PLAUR PLCG2 PLD1 PLD6 PLEKHA4 PLEKHA6 PLEKHA7 PLEKHG2 PLEKHO1 PLIN1 PLPP6 PMEPA1 PML PMP22 PMS1 PNCK PNISR PNKD PNMA1 PNMA2 PNO1 PNPO PNPT1 PNRC2 POFUT4 POGZ POLB POLD3 POLDIP2 POLE4 POLK POLR1C POLR1E POLR1G POLR2A POLR2D POLR2G POLR3F POLR3K POP7 PPARA PPAT PPFIA1 PPFIA4 PPFIBP2 PPIA PPIF PPM1B PPM1D PPM1G PPP1R12A PPP1R13B PPP1R15A PPP1R21 PPP1R3E PPP1R7 PPP2CA PPP2CB PPP2R5A PPP3CB PPP4R1 PPRC1 PRAG1 PRC1 PRCC PRCP PRDM10 PRDM16 PRDX1 PRDX6 PRELID3A PREP PREX1 PRICKLE1 PRKAB2 PRKAR2A PRKCE PRKD1 PRKD2 PRKN PROCR PRP4K PRPF19 PRPF4 PRR14L PRR18 PRRC2C PRRT2 PRRX1 PSEN2 PSMA7 PSMB2 PSMB4 PSMB5 PSMB6 PSMB7 PSMC4 PSMC5 PSMD12 PSMD2 PSMD3 PSMD4 PSMF1 PSRC1 PTAFR PTBP1 PTGR2 PTPDC1 PTPMT1 PTPN21 PTPRA PTPRM PTPRN PTTG1IP PTX3 PUM1 PUM2 PURB PUS10 PUS7L PWP1 PWP2 PXDC1 PYCR2 PYGM PYM1 QRICH1 QRICH2 QSER1 QSOX2 RAB1B RAB24 RAB30 RAB31 RAB32 RAB37 RAB4A RAB6B RAB6D RAB8B RABEPK RABGAP1 RABGAP1L RAD51C RAD54L2 RALGPS1 RAMACL RAP1GDS1 RAP2A RAPH1 RASA1 RASAL2 RASD1 RASSF1 RAVER2 RBBP6 RBFOX3 RBM14 RBM17 RBM44 RBM45 RBM5 RBM6 RBMS2 RBP7 RBPMS RBPMS2 RBX1 RCBTB2 RCC1 RCE1 RCL1 RCOR3 RDH11 RDH12 RDH16 REEP5 RELA RELT RER1 REX1BD RFTN1 RFTN2 RFX5 RGPD8 RGS10 RHBDD1 RHBDL1 RHEB RHOG RIC1 RILPL2 RIOK3 RIOX1 RLF RMC1 RNASEH2B RNASEH2C RNASEL RND1 RND3 RNF103 RNF114 RNF126 RNF130 RNF157 RNF166 RNF168 RNF170 RNF182 RNF214 RNF227 RNF24 RNF44 RNFT1 RNPEP ROCK1 ROM1 ROMO1 RORA RPA2 RPAIN RPL22L1 RPL26L1 RPL27 RPL41 RPL5 RPL9 RPP25L RPP40 RPRD2 RPS10 RPS16 RPS6KC1 RPUSD4 RRAGC RRM1 RRP7A RSBN1L RSPH3 RSRC2 RTL5 RTN4R RUMY1 RUVBL1 RYR3 S100A10 S1PR3 S1PR5 SAE1 SAFB SAMD4A SAMTOR SAP130 SAP30BP SAR1A SARM1 SATB2 SAXO6 SBNO1 SCAF4 SCAI SCART1 SCD SCD5 SCEL SCG2 SCN8A SCUBE1 SCUBE2 SDC2 SDHAF1 SDHAF4 SDK1 SEC14L2 SEC14L5 SEC16A SEC31B SECTM1 SEL1L SEMA3G SEMA4G SEMA6A SEMA6C SENP2 SENP3 SEPSECS SEPTIN3 SEPTIN6 SEPTIN8 SERINC5 SERPINB9 SERPING1 SERTAD1 SERTAD2 SERTAD3 SESTD1 SETD2 SETD5 SETDB1 SETX SF3A1 SF3B4 SFPQ SFSWAP SFXN3 SFXN5 SH2D3C SH2D5 SH3KBP1 SHANK2 SHB SHFL SHOX2 SHPK SHROOM1 SIGMAR1 SIK1 SIK3 SIM2 SIRT1 SIRT3 SKA3 SKI SKIDA1 SKIL SLC10A7 SLC11A2 SLC13A4 SLC17A5 SLC17A7 SLC18B1 SLC1A3 SLC20A1 SLC22A17 SLC22A3 SLC22A4 SLC23A2 SLC24A1 SLC25A11 SLC25A12 SLC25A16 SLC25A30 SLC25A33 SLC25A34 SLC25A38 SLC25A5 SLC26A2 SLC29A1 SLC2A1 SLC2A3 SLC2A4 SLC2A9 SLC30A6 SLC35B1 SLC35F6 SLC35H1 SLC37A3 SLC3A2 SLC41A1 SLC43A2 SLC44A3 SLC47A1 SLC4A3 SLC5A6 SLC61A1 SLC66A1 SLC6A12 SLC6A16 SLC6A4 SLC6A8 SLC7A6 SLC7A8 SLC8A2 SLC9A7 SLC9C2 SLF2 SLIT1 SLIT3 SMARCD2 SMCO4 SMIM14 SMIM7 SMKR1 SMPD4 SMTN SMTNL2 SMYD4 SNAI1 SNAP23 SNAP29 SNAP47 SNIP1 SNRNP200 SNRNP70 SNRPA SNRPA1 SNRPB SNRPB2 SNRPC SNRPD2 SNRPD3 SNRPG SNU13 SNX16 SNX17 SNX27 SNX29 SNX32 SNX4 SNX5 SOAT1 SOCS1 SOCS3 SORBS1 SOS1 SOX8 SOX9 SP2 SPACDR SPAG5 SPARC SPATA33 SPDYA SPDYE1 SPECC1L SPG11 SPG7 SPHK1 SPINK5 SPOCK1 SPR SPRED3 SPTBN5 SRGAP3 SRP19 SRP68 SRPK2 SRR SRSF1 SRSF2 SRSF3 SRSF4 SRSF5 SRSF6 SRSF7 SS18L2 SSH3 SSTR2 SSUH2 ST13 ST3GAL5 ST6GALNAC2 STAG2 STAM2 STAMBP STARD5 STAT2 STIMATE-MUSTN1 STK11IP STK16 STK17A STK32B STK33 STK35 STON1 STPG1 STRADA STT3A STX17 STX3 STYK1 SUCLG1 SUGP1 SUPT3H SURF2 SURF4 SURF6 SUSD6 SYDE2 SYNC SYNJ1 SYNPO SYPL1 SYT16 SYTL3 TAB2 TACC2 TACC3 TADA1 TADA2B TAF1 TAF12 TAF3 TAF8 TANC1 TARBP1 TARDBP TARS2 TAT TATDN2 TBC1D1 TBC1D22B TBC1D24 TBC1D5 TBC1D7 TBC1D9 TBCC TBX3 TBXA2R TCAIM TCAP TCHP TCP11L1 TCP11L2 TEFM TENM3 TENT2 TENT4B TENT5A TENT5C TERF2 TESK2 TET3 TEX14 TEX2 TEX30 TFAP2C TFAP4 TFCP2L1 TFDP2 TFE3 TFPI2 TGM2 THAP1 THAP2 THEMIS2 THG1L THOC3 THRA THRB THSD7A THUMPD3 THY1 TIA1 TIAL1 TIGD3 TIGD7 TIMM10 TIMM21 TIMM29 TIMM50 TIMM8B TINF2 TIPARP TIPIN TK1 TLCD1 TLCD3A TLE1 TLK1 TLK2 TLN2 TLNRD1 TLR5 TM6SF1 TMC5 TMC6 TMC7 TMCC2 TMCC3 TMEM106A TMEM106C TMEM11 TMEM116 TMEM117 TMEM127 TMEM131 TMEM139 TMEM158 TMEM169 TMEM178B TMEM18 TMEM201 TMEM217 TMEM223 TMEM234 TMEM242 TMEM255A TMEM267 TMEM35A TMEM42 TMEM43 TMEM51 TMEM62 TMEM70 TMEM80 TMEM87A TMEM87B TMF1 TMOD2 TNFAIP3 TNFRSF11A TNFRSF12A TNFRSF13C TNFRSF1A TNFRSF25 TNFSF4 TNPO3 TNRC6B TNRC6C TOB2 TOE1 TOMM40 TOP6BL TOR1A TOR1AIP2 TOR1B TOR3A TOX4 TP53AIP1 TP53I3 TP53RK TPI1 TPM1 TPM3 TPM4 TPST2 TPX2 TRA2B TRABD2A TRAF1 TRAF5 TRANK1 TRAPPC11 TRAPPC4 TRIM11 TRIM13 TRIM16 TRIM35 TRIM36 TRIM37 TRIM47 TRIM5 TRIM56 TRIM66 TRIM7 TRIO TRIP11 TRIR TRMO TRMU TRPC1 TRPT1 TRPV3 TSC1 TSHZ1 TSLIG1 TSPAN3 TST TTBK2 TTC3 TTC39B TTF1 TTLL1 TTLL12 TTN TTPAL TUBA4A TUBB2A TUBB4A TUBB4B TUBG1 TUFT1 TUSC2 TUT4 TVP23A TXNDC17 TXNIP TYRO3 TYW1B TYW3 UBA6 UBE2D4 UBE2H UBE2I UBE2L3 UBE2L6 UBE2N UBE2Q1 UBE2R2 UBE2V1 UBE4B UBFD1 UBIAD1 UBL5 UBR2 UBR5 UCK2 UFSP1 UFSP2 UHRF1 ULBP1 ULK4 UMAD1 UNC13A UNC5CL UNG UPF1 UPF2 UPRT UQCRH UQCRHL UQCRQ URB1 USO1 USP13 USP30 USP32 USP36 USP37 USP4 USP42 USP49 USP54 USPL1 UTP14A UTP18 UTP20 UTP4 UVRAG UVSSA UXT VAMP1 VANGL1 VANGL2 VDAC3 VDR VEGFA VHL VIPAS39 VMA12 VMA22 VOPP1 VPS13B VPS13C VPS39 VPS41 VPS45 VPS8 VPS9D1 VSIG10 VSTM4 VWA5B2 WBP1L WDR1 WDR17 WDR19 WDR20 WDR25 WDR26 WDR31 WDR33 WDR35 WDR47 WDR5 WDR77 WDR88 WEE1 WIPF3 WIPI1 WNK4 WNT11 WRNIP1 WSB1 XIAP XPO5 XRCC6 XRN1 XRRA1 XXYLT1 YARS2 YBX2 YEATS2 YKT6 YPEL1 YPEL4 YRDC YTHDC2 YTHDF2 YWHAG YWHAH YWHAZ ZBED3 ZBED8 ZBTB21 ZBTB25 ZBTB26 ZBTB5 ZBTB6 ZC2HC1C ZC3H11B ZC3H15 ZC3H4 ZC3H6 ZC3HAV1 ZCCHC14 ZCCHC17 ZCCHC18 ZCWPW1 ZDHHC11 ZDHHC16 ZDHHC4 ZDHHC7 ZEB1 ZFHX2 ZFP2 ZFP36 ZFP36L2 ZFP90 ZFTA ZFYVE16 ZFYVE9 ZHX2 ZKSCAN5 ZKSCAN8 ZMIZ1 ZMYM1 ZMYM2 ZNF101 ZNF112 ZNF117 ZNF12 ZNF121 ZNF138 ZNF141 ZNF142 ZNF143 ZNF160 ZNF18 ZNF181 ZNF184 ZNF234 ZNF239 ZNF24 ZNF25 ZNF253 ZNF254 ZNF260 ZNF263 ZNF264 ZNF266 ZNF274 ZNF276 ZNF286A ZNF292 ZNF317 ZNF324 ZNF324B ZNF329 ZNF333 ZNF34 ZNF345 ZNF354B ZNF382 ZNF383 ZNF391 ZNF396 ZNF397 ZNF41 ZNF416 ZNF429 ZNF432 ZNF440 ZNF445 ZNF449 ZNF460 ZNF461 ZNF484 ZNF487 ZNF490 ZNF497 ZNF507 ZNF514 ZNF530 ZNF544 ZNF549 ZNF554 ZNF555 ZNF558 ZNF561 ZNF563 ZNF57 ZNF570 ZNF571 ZNF573 ZNF585A ZNF587 ZNF587B ZNF606 ZNF607 ZNF613 ZNF615 ZNF616 ZNF624 ZNF627 ZNF641 ZNF652 ZNF655 ZNF665 ZNF675 ZNF69 ZNF70 ZNF713 ZNF730 ZNF737 ZNF749 ZNF766 ZNF77 ZNF771 ZNF774 ZNF776 ZNF780B ZNF792 ZNF8 ZNF805 ZNF808 ZNF823 ZNF83 ZNF837 ZNF839 ZNF844 ZNF878 ZNF879 ZNF883 ZNF888 ZNF91 ZNFX1 ZPR1 ZSCAN22 ZSCAN30 ZSWIM5 ZSWIM6 ZSWIM9 ZUP1 ZZEF1
Column: mmc2.xls-Table_S2-Unnamed_6; mmc2.xls-Table_S2-Unnamed_13

Genes (208): ABCF2 ABHD15 ACADM ACTN2 AFAP1L2 AKR7A3 AKR7L ALAS1 ALDH4A1 AP5Z1 APRT ARHGEF10L ATG9A ATRIP ATXN3 BECN1 BOLA1 BORCS8 BSPRY BTN3A1 BTN3A2 BTN3A3 C1GALT1C1 CALCOCO1 CALD1 CALM2 CARD8 CBL CBR1 CCDC85B CCT2 CD9 CDC42SE1 CDH3 CENPP CERS2 CFL1 CGN CHD1L CHMP1A CHUK CIART CMPK1 CNNM1 COG3 COL12A1 CROCC CTU2 CYREN DAP DCAF12 DDR2 DDX28 DENND4C DMGDH DPF2 DYNC1LI2 EIF2B5 ELL EMG1 FAM193A FARP2 FBLIM1 FBXL12 FMO1 FTSJ3 GALNT12 GLMP GLUD2 GLYCTK GPN2 GPRC5A GPX1 H2AC20 H2AC6 HIC2 HIPK3 HNRNPAB ING4 INPP5E JADE3 KAT7 KDM6A KIAA1671 KLHL11 KLHL26 LAMP1 LAMP2 LGALSL LIPG LIPH LMLN LOC728743 LPAR2 LRRC4 MAML1 MAP3K13 MAP4K4 MCAT MED1 MMAA MRPL49 MRPL51 MRPS21 MRPS23 MTERF2 NBR1 NCOA5 NCOA6 NECAP2 NEK3 NELFA NEXMIF NF2 NLRX1 PARP1 PARVA PBX4 PHF5A PITHD1 PMEPA1 PNMA1 POLE3 POLR1G POLR2C PPFIBP2 PPP2CB PRRX1 PTBP1 PTBP3 QSER1 RASGRP3 RBM14 RBM4 RCC2 REM2 RFX1 RMDN3 RNF4 RNF44 RP2 RPA1 RPN2 RRP36 RRP9 SECTM1 SEMA6A SENP3 SETD4 SETDB1 SKI SLC25A30 SLC37A4 SLC66A1 SLC75A1 SMOX SPAG9 SPATA2L SPECC1L SPOCK1 SRGAP3 SUGP1 SYNGR2 SYTL3 SZRD1 THBS1 TMCO4 TMEM106A TMEM225B TMEM42 TOE1 TP53RK TPM1 TPM4 TPST2 TRMU TSC1 TSR1 TTC27 TUG1 TXNDC11 URGCP VAMP3 VCL VIPAS39 VPS72 VPS8 VWA5B2 WDR19 WDR5 XRCC6 ZKSCAN1 ZMIZ1 ZMYM2 ZNF101 ZNF333 ZNF415 ZNF606 ZNF665 ZNF682 ZNF737 ZNF770 ZNF780A ZNF83 ZNF846 ZNF862 ZNHIT2 ZSCAN30
Column: mmc2.xls-Table_S4-Supplementary_Table_S4_eQTLs_those_were_significant_both_in_COVID-19_and_control_groups_with_opposite_effects_and_could_be_detected_in_mixed_group; mmc2.xls-Table_S4-Unnamed_8

Genes (209): ABCF2 ABHD15 ACADM ACTN2 AFAP1L2 AKR7A3 AKR7L ALAS1 ALDH4A1 AP5Z1 APRT ARHGEF10L ATG9A ATRIP ATXN3 BECN1 BOLA1 BORCS8 BSPRY BTN3A1 BTN3A2 BTN3A3 C1GALT1C1 CALCOCO1 CALD1 CALM2 CARD8 CBL CBR1 CCDC85B CCT2 CD9 CDC42SE1 CDH3 CENPP CERS2 CFL1 CGN CHD1L CHMP1A CHUK CIART CMPK1 CNNM1 COG3 COL12A1 CROCC CTU2 CYREN DAP DCAF12 DDR2 DDX28 DENND4C DMGDH DPF2 DYNC1LI2 EIF2B5 ELL EMG1 FAM193A FARP2 FBLIM1 FBXL12 FMO1 FTSJ3 GALNT12 GLMP GLUD2 GLYCTK GPN2 GPRC5A GPX1 H2AC20 H2AC6 HIC2 HIPK3 HNRNPAB ING4 INPP5E JADE3 KAT7 KDM6A KIAA1671 KLHL11 KLHL26 LAMP1 LAMP2 LGALSL LIPG LIPH LMLN LOC728743 LPAR2 LRRC4 MAML1 MAP3K13 MAP4K4 MCAT MED1 MMAA MRPL49 MRPL51 MRPS21 MRPS23 MTERF2 NBR1 NCOA5 NCOA6 NECAP2 NEK3 NELFA NEXMIF NF2 NLRX1 PARP1 PARVA PBX4 PHF5A PITHD1 PMEPA1 PNMA1 POLE3 POLR1G POLR2C PPFIBP2 PPP2CB PRRX1 PTBP1 PTBP3 QSER1 RASGRP3 RBM14 RBM4 RCC2 REM2 RFX1 RMDN3 RNF4 RNF44 RP2 RPA1 RPN2 RRP36 RRP9 SCNM1 SECTM1 SEMA6A SENP3 SETD4 SETDB1 SKI SLC25A30 SLC37A4 SLC66A1 SLC75A1 SMOX SPAG9 SPATA2L SPECC1L SPOCK1 SRGAP3 SUGP1 SYNGR2 SYTL3 SZRD1 THBS1 TMCO4 TMEM106A TMEM225B TMEM42 TOE1 TP53RK TPM1 TPM4 TPST2 TRMU TSC1 TSR1 TTC27 TUG1 TXNDC11 URGCP VAMP3 VCL VIPAS39 VPS72 VPS8 VWA5B2 WDR19 WDR5 XRCC6 ZKSCAN1 ZMIZ1 ZMYM2 ZNF101 ZNF333 ZNF415 ZNF606 ZNF665 ZNF682 ZNF737 ZNF770 ZNF780A ZNF83 ZNF846 ZNF862 ZNHIT2 ZSCAN30
Column: mmc2.xls-Table_S4-Unnamed_6

Genes (286): ABCA4 ABCA7 ACOT4 ACSS2 ACTRT3 ADAMTSL4 AFAP1L1 ALDH3B1 ALS2CL AMPD3 ANKRD29 ANKRD40 ANO7 ANO9 AP1S3 AP5B1 APOD ARCN1 ARHGEF35 ARHGEF37 ARL3 ARMC2 ATP2C2 ATP5MC3 ATP9A B4GALT1 BABAM2 BCL10 BCL2L11 BCL2L12 BMP2 C19orf47 C2orf68 CA2 CAB39L CABYR CASC3 CCDC137 CCDC51 CCL22 CCT2 CCT3 CDT1 CEACAM19 CFAP36 CFAP43 CHD7 CKS1B CNIH4 COA7 COMT COQ4 CORO1A CRABP2 CREBBP CRIM1 CSGALNACT1 CSNK1E CSTA DCAF11 DERA DIS3L DNAJC17 DPH1 DYNC2I1 E2F6 ECHDC3 EDIL3 EDN2 EFCAB6 EHF EMP2 ENAH ENTR1 EPHX2 ETNK2 EVI5L EZR F3 FAAP100 FBXL12 FBXL18 FEZ1 FHIP2A FHL2 FNBP1 FOCAD FOXO1 FUS GABARAP GBGT1 GGT7 GM2A GNB5 GOLGA3 GRK4 GTPBP3 HECA HELLS HEY2 HGH1 HSD17B12 HTRA1 IFT88 INCENP INO80 IQCH ITGAE ITGB4 ITPA KAZN KDF1 KDM2B KIFC3 KLF2 KLHL18 KLHL26 KRT5 KYAT1 LHFPL6 LIFR LRP2BP LRRC23 MAMSTR MAN1B1 MAN2B2 MANEAL MAPDA MAPKBP1 MATN2 MBLAC1 ME3 MED20 MEMO1 MEPCE METTL13 METTL25B MGST3 MICAL2 MKS1 MPZL2 MSRB1 MTAP NDRG4 NELFB NKTR NLN NME3 NOA1 NOP56 NSD2 NUDT5 NUDT8 NUP35 NXN OAS3 OAZ3 ODAD4 OLFM2 PAFAH1B1 PAFAH1B2 PAICS PALMD PCED1B PDK4 PELP1 PEX11G PEX13 PGM2 PICALM PITPNM3 PLBD2 PLCD3 PMPCB PNO1 POLG PPAN PPFIBP2 PRKAB2 PRMT1 PRRC1 PRRT3 PSAP PSMG2 PTPRN2 QSOX1 RAB3D RABL2B RARS2 RBBP5 RBSN RCL1 REEP5 RFWD3 RHEBL1 RMI2 RNF111 RNF4 RPL34 RPL9 RPS5 S1PR5 SACK1F SAP30BP SCNN1B SCPEP1 SEC31B SERPINB1 SH2B1 SH3GLB1 SH3RF3 SHROOM3 SLC16A12 SLC25A37 SLF2 SLX4 SNCA SND1 SNUPN SOAT1 SPAG9 SPHK2 SPINK5 SPMIP8 SQSTM1 SRSF9 SSC4D STX17 SULT2B1 SYNJ2BP TACSTD2 TAF8 TAF9B TBC1D19 TEX261 THOC6 TIAL1 TIMELESS TIPARP TMEM14A TMEM170B TMEM242 TMEM42 TMEM50A TNFSF9 TOMM40 TOMM5 TPM4 TRAF3 TRAF5 TRIM3 TRIM38 TRMT61A TRPM4 TRPV4 TSG101 TSPOAP1 TUSC1 TXNRD2 TYMS UMPS UTP18 VAV2 VHL WASF2 WDFY1 WDR37 WDR5 WNT7A WWTR1 YWHAH ZBTB39 ZCCHC9 ZDHHC5 ZHX3 ZMPSTE24 ZNF223 ZNF319 ZNF408 ZNF446 ZNF703 ZNF77 ZNF83 ZNHIT2 ZNRF3 ZSCAN21
Column: mmc2.xls-Table_S8-Unnamed_1

Genes (1271): ABCB9 ABHD6 ABL1 ABO ACAD9 ACADM ACADVL ACAT2 ACBD6 ACE ACOT4 ACOT7 ACRBP ACTB ADAMTS10 ADAMTS4 ADCY3 ADCY6 ADCY9 ADGRD1 ADGRE1 ADGRE3 ADGRG1 ADGRG3 ADI1 ADM5 ADORA2B ADPRH ADRA2A AFG3L2 AGFG2 AIMP2 AIP AJAP1 AK8 ALCAM ALDH2 ALDH3B1 ALDH7A1 ALDOC ALOX12 ALS2CL AMBRA1 AMDHD1 AMPD3 ANKLE1 ANKRD13A ANKRD24 ANKRD37 ANKRD39 ANKRD52 ANKRD9 ANLN AP1B1 APOBEC3B APOE ARAP1 ARAP3 ARCN1 ARHGAP17 ARHGAP35 ARHGEF2 ARHGEF37 ARID3A ARMC9 ARMCX1 ARPC2 ARPC5L ASAP1 ASB8 ASCC1 ASPSCR1 ATAD3C ATF7IP2 ATG13 ATL2 ATN1 ATOX1 ATP1B2 ATP6V0B ATRN ATXN7L3 AURKB B3GNT4 B3GNT8 B4GALT1 B4GALT5 BAHD1 BAMBI BATF2 BATF3 BBOF1 BCL2L11 BEGAIN BEST1 BEX5 BHLHA15 BIRC5 BPNT1 BRD3 BRPF1 BTN2A2 BTN3A1 BTN3A2 BTN3A3 BUB1 BUB1B C10orf105 C12orf76 C15orf40 C19orf73 C19orf84 C1QC C1QTNF4 C1RL C1S C1orf116 C1orf198 C1orf216 C2CD2 C2orf68 C3orf62 C9orf78 C9orf85 CABP5 CACFD1 CACNA2D2 CACNA2D3 CACNB4 CALHM2 CALU CAMKK1 CAMSAP1 CAMSAP3 CAND2 CAPN12 CAPN3 CARD9 CARMIL1 CARMIL3 CARNMT1 CASS4 CAV2 CAVIN3 CBLN3 CBR3 CBX2 CBX4 CBY1 CCDC107 CCDC121 CCDC137 CCDC141 CCDC149 CCDC18 CCDC200 CCDC32 CCDC7 CCDC9B CCER2 CCNB2 CCND2 CCR2 CCR5 CCR6 CCR9 CCRL2 CD209 CD22 CD34 CD69 CD7 CD72 CD83 CD8B CD93 CDC14A CDC25A CDC42BPA CDC45 CDC6 CDCA2 CDCA5 CDCA7 CDH23 CDK10 CDK11A CDK2AP2 CDKN2A CDON CDS2 CDT1 CEACAM19 CECR2 CENPA CENPH CENPK CENPN CENPO CENPP CENPU CEP164 CEP68 CFAP46 CHMP4B CHMP5 CHODL CHST15 CINP CKAP2L CKB CKS1B CLEC12B CLEC16A CLEC17A CLEC1B CLEC4F CLIP2 CLN5 CLSPN CLU CNIH4 CNN2 CNNM4 CNPY4 CNR1 CNRIP1 COL18A1 COL7A1 COMMD7 COTL1 COX18 COX7A2 COX7B CPNE1 CPSF6 CREBZF CRELD2 CRIP2 CRISPLD2 CSDE1 CSGALNACT1 CSRNP1 CSRP1 CST7 CTBP1 CTNNBIP1 CTPS2 CTSD CTTN CUTC CUX1 CX3CR1 CXCL5 CXXC5 CYB5A CYP4F12 CYSLTR2 CYTH3 DAGLB DAZAP1 DBNDD1 DCAF7 DCP1B DDX27 DDX31 DDX51 DESI1 DFFB DGAT2 DGCR2 DGKH DHDH DHFR DHTKD1 DISC1 DISP2 DLEU7 DNAAF1 DNAI2 DNAI4 DNAJC14 DNAJC5 DNAJC9 DNASE1 DNLZ DNM2 DNMBP DNMT1 DNTTIP2 DOC2A DOP1B DPCD DPEP2 DPY19L3 DRC2 DRC7 DRG1 DTL DTX4 DUSP10 DYNC2I1 DYNLRB1 DYNLT1 DYRK2 E2F2 EBI3 ECE1 ECHDC2 ECHDC3 ECM1 EDAR EEF1A1 EEF1D EFCAB14 EFCC1 EFNA4 EFR3A EGLN2 EHD2 EIF2AK2 EIF2S2 EIF2S3B EIF4A1 EIF4G1 EIF5A EIF6 ELAVL1 ENDOD1 ENG ENO3 ENOX2 ENTPD1 EP400 EPB42 EPS8L1 ERFE ERGIC1 ERLIN1 ERMARD ERN1 ESCO2 ETFB ETS2 ETV3 EVI2B EXOC3L2 EZH2 F2RL3 FAAH FAAP24 FADS1 FAH FAHD1 FAM111B FAM120A FAM120AOS FAM168A FAM193A FAM20A FAM222A FAM222B FAM241B FAM53A FAM53B FAM78A FANCB FANCD2 FANCG FAXDC2 FBH1 FBXL14 FBXO42 FBXO44 FBXW4 FCGR3A FCMR FDXR FEZ1 FHL2 FITM1 FKBP3 FKBP8 FLT3 FLYWCH1 FOXK1 FOXN2 FOXRED1 FPR2 FPR3 FRRS1 FSTL4 FUT7 FXYD7 FYCO1 G3BP2 GAA GABARAPL1 GALK1 GALR2 GAMT GARRE1 GAS6 GAS7 GBGT1 GDF9 GFI1B GFOD1 GFPT2 GGCT GGPS1 GHRL GINS1 GINS2 GLMP GMNN GMPR GNG11 GNG7 GNMT GNPDA1 GNPNAT1 GOLGA2 GOLGA3 GOT2 GP9 GPATCH2L GPLD1 GPN3 GPR157 GPR55 GPR88 GPS2 GPSM1 GPX3 GRIN2D GRIN3B GRN GRTP1 GRWD1 GSDMA GSE1 GSPT1 GSTM4 GTF2I GTF3A GTF3C4 GTSE1 H2AC6 H2BC5 H2BC8 H2BC9 H3C10 H3C6 HAPSTR1 HARBI1 HAVCR1 HBA1 HBA2 HCAR2 HCCS HDAC11 HDLBP HECA HERPUD2 HESX1 HEXIM2 HIGD1A HINFP HIVEP1 HJURP HMGCL HMGN4 HNMT HNRNPA1 HNRNPC HNRNPF HNRNPH1 HNRNPUL2 HOMER3 HPCAL1 HPGDS HPS5 HROB HSBP1L1 HSD11B1L HSD17B10 HSP90AA1 HSPG2 HUS1 HYOU1 IFITM2 IFT140 IFT43 IFT52 IFT81 IGF1R IGFBP2 IGFLR1 IL10 IL10RA IL17RC IL18BP IL1R1 IL21R IL23R INAFM2 INIP INKA2 INO80C INO80E INSR IP6K1 IQSEC1 ISYNA1 ITGAD ITGB1 ITGB3BP ITGB5 ITK ITLN1 ITPKB ITSN1 JADE2 JSRP1 JUND KANK3 KANSL2 KAT7 KCNA2 KCNG1 KCNG2 KCNIP2 KCNK12 KCNN3 KCNT1 KCTD17 KDM4D KDM5A KIAA0513 KIF15 KIF18B KIFC3 KISS1R KLF1 KLHL21 KLHL22 KLHL26 KLHL5 KLHL6 KNL1 KNSTRN KPNA1 KRABD2 KRAS KRT10 LAMC3 LBH LCMT2 LCN12 LCN2 LDLRAD4 LEKR1 LEPROT LHX4 LILRA6 LILRB2 LIM2 LIMCH1 LIMD1 LIN52 LIPT2 LITAF LOC728743 LOXL1 LRG1 LRIG2 LRMDA LRP8 LRPAP1 LRRC20 LRRC23 LRRC25 LRRC8B LRRFIP1 LSM1 LSM11 LSMEM1 LY9 LYAR LYZ LZTFL1 MAML1 MAML2 MAML3 MANSC1 MAP1S MAP3K11 MAP3K13 MAP3K8 MAP4K2 MAP6D1 MAPDA MAPK9 MAPKAP1 MATCAP1 MATN2 MAX MCEMP1 MCM7 MCTS1 MED20 MED22 MED7 MELK MEOX1 MEPCE METTL16 MFHAS1 MFSD2B MICALL2 MIEF1 MIEF2 MIOS MIPEP MIS12 MIS18A MKI67 MKRN2 MLH3 MLYCD MMP17 MMP25 MOCS2 MOCS3 MORN2 MOXD1 MPO MPZL2 MPZL3 MRNIP MRPL43 MRPL44 MRPS14 MRPS15 MRPS31 MS4A4E MS4A6A MSRB3 MTHFD2L MTIF2 MTMR14 MTURN MUC1 MVD MX1 MXRA7 MYC MYCL MYLK MYNN MYO18A MYO1F MYRF MZB1 NAT10 NAXD NBEAL2 NCAPD2 NCK2 NCKIPSD NDC80 NDST1 NDUFA10 NDUFA11 NDUFAF1 NDUFAF7 NDUFB4 NDUFB8 NDUFS3 NEDD9 NEK2 NFAM1 NFASC NFIX NFKB2 NGRN NIBAN3 NIM1K NINJ2 NIPAL4 NIT2 NLRC4 NLRP6 NME1 NME2 NMUR1 NOD1 NOL7 NOTCH3 NOXA1 NPC1 NPDC1 NPM1 NPM3 NPR2 NPTX1 NPTXR NR2C2 NR4A2 NSD2 NSL1 NSUN4 NTMT1 NTPCR NTRK1 NUCB1 NUCLEOLIN NUDT5 NUP133 NUP214 NUP54 NUP85 NXPE3 OAZ1 OCRL ODAD3 OGFOD1 OIP5 OLA1 OLFM1 OLIG1 OLR1 ORAI1 ORAI3 ORC1 ORMDL3 OSBP OSBPL5 P2RX6 PAK4 PAPOLA PATZ1 PAX8 PBXIP1 PCBD1 PCBD2 PCDHGC3 PCED1B PCLAF PCNA PCNP PCP2 PCSK4 PCSK6 PCSK7 PCYOX1L PDCD11 PDE4B PDE6G PDIA5 PDPK1 PDPR PDXK PEAK3 PEAR1 PELI1 PET100 PEX26 PF4V1 PFAS PFKFB3 PFN2 PHACTR1 PHF20 PHF23 PHLDA3 PHYHD1 PI4K2B PID1 PIEZO1 PIGG PIGL PIGP PIGV PIGZ PIK3C2B PILRB PITPNC1 PKIG PKMYT1 PKN3 PLA2G12A PLB1 PLBD2 PLD6 PLEK2 PLEKHA1 PLEKHA6 PLEKHG2 PLK3 PLVAP PLXNA1 PNMA1 POC1A POFUT2 POLA2 POLB POLE3 POMP POMT1 POP5 PPFIA4 PPFIBP2 PPIB PPP1R13B PPP1R14A PPP1R15A PPP1R2B PPP1R3E PPP4R3A PREX1 PROCA1 PROCR PROSER1 PROSER2 PRPF4 PRRG4 PRRT4 PRSS21 PRSS57 PRXL2A PSAT1 PSMB2 PTCH2 PTCRA PTGIR PTGR1 PTGR2 PTK6 PTMS PTPA PWWP2B PYCR1 PYGO2 QSER1 RAB11FIP5 RAB29 RAB2B RAB3D RABEP2 RAC1 RAD51C RALGDS RASA4 RASAL1 RASSF7 RBBP8 RBBP9 RBM11 RBM12 RBM17 RBM25 RBM5 RBPMS2 RCBTB1 RCHY1 RCL1 RECQL4 REL RETREG3 REXO1 RFC2 RFWD3 RFX5 RGL1 RGL3 RGL4 RGS12 RGS3 RHBDL1 RHCE RHD RHEX RHNO1 RHOBTB3 RIMKLB RIN1 RIPOR3 RMI2 RNASE1 RNF130 RNF135 RNF157 RNF185 RNF212 RNF216 RNF227 RNF4 ROM1 ROR1 RPAP3 RPEL1 RPH3A RPL17 RPL21 RPRD2 RPS10 RPS27L RPS6KA2 RRAS RRAS2 RRM2 RRP7A RSPH4A RSRP1 RTCB RTL8B RUFY1 RUFY2 RXRA RYK RYR2 S100A5 S100B S100Z S1PR2 SAMD14 SAMD9 SAR1A SART3 SCARB2 SCN1B SCUBE1 SDC4 SDCBP2 SDE2 SDK2 SDR39U1 SEC14L1 SEC14L5 SEC16A SEC31B SEC61A2 SEC61B SEL1L3 SELENBP1 SERINC5 SERPINB6 SERPINE1 SERPINE2 SETMAR SEZ6 SF3B2 SGTA SH2D2A SH3BP5 SH3PXD2B SHFL SHMT1 SIAH2 SIDT2 SIGLEC14 SIKE1 SKAP1 SLAMF1 SLBP SLC12A8 SLC14A1 SLC16A11 SLC16A14 SLC17A5 SLC17A9 SLC1A7 SLC22A15 SLC22A31 SLC25A39 SLC27A2 SLC29A1 SLC29A3 SLC2A6 SLC30A6 SLC35D4 SLC37A1 SLC37A4 SLC38A10 SLC41A1 SLC4A11 SLC5A3 SLC68A1 SLC7A5 SLC9A8 SLCO4A1 SLFNL1 SLIT1 SMG7 SMG8 SMIM20 SMIM24 SMIM26 SMIM3 SMIM35 SMIM5 SMTN SMURF1 SMYD4 SNAI3 SNN SNX19 SNX20 SOCS1 SP110 SP140L SPACA9 SPARC SPATA24 SPATS2 SPC24 SPDL1 SPDYE1 SPESP1 SPHK2 SPINK2 SPINT1 SPOCD1 SPOCK2 SPRED3 SPRYD7 SPSB2 SPTA1 SPTAN1 SPTBN5 SQLE SREBF2 SRGAP3 SRP68 SRR SRSF7 SSTR3 ST7 STAU1 STIM1 STMN1 STON1 STT3A SUFU SULT1A2 SUN1 SUPT7L SURF4 SURF6 SUSD1 SUSD3 SYK SYNGR1 SYNPO SYNPO2 SYT17 TACO1 TAGAP TANGO6 TBC1D10A TBC1D15 TBC1D2 TBC1D31 TBCC TBL3 TCF25 TCIRG1 TCN2 TDP2 TDRD7 TEAD2 TEDC2 TEF TERF2 TET3 TEX9 TG TGFB1I1 TGFBR1 TGIF2 THAP6 THEM4 TIE1 TIGD1 TIMM44 TINCR TIPE2 TK1 TKT TLE2 TLN2 TMA16 TMA7B TMC8 TMCC2 TMCO4 TMEM107 TMEM127 TMEM230 TMEM231 TMEM243 TMEM250 TMEM268 TMEM44 TMEM52B TMEM62 TMEM87A TMEM91 TMPRSS6 TMUB2 TNFRSF10A TNFRSF13B TNFRSF13C TNFRSF8 TNFSF12 TNFSF15 TNPO3 TNS2 TOGARAM2 TOMM7 TOP2A TOPORS TP53BP2 TP53I3 TPCN1 TRAF2 TRAP1 TREML1 TRERF1 TRIM16 TRIM24 TRIM35 TRIM37 TRIM4 TRIM46 TRIM56 TRIM58 TRIM7 TRMT10C TRMT6 TRNP1 TROAP TSKS TSLIG2 TSPAN16 TSPAN18 TSPAN33 TSPYL1 TSR1 TTC24 TTC39A TTC7A TTPAL TUBB4A TUBG1 TUBGCP4 TXNL4B TYW2 UBE2B UBE2E3 UBE2J2 UBFD1 UBOX5 UBR5 UBXN10 UCK2 UFD1 UHRF1 UNC13B UPF3A UQCC2 USP14 USP51 USP6NL UTP6 UVRAG VAMP5 VANGL1 VAPB VAV2 VIPR2 VMA22 VMO1 VPS26C VPS53 WDCP WDR20 WDR25 WDR31 WDR74 WDR81 WEE1 WNT10B WNT7A XCR1 XPO7 XRCC3 XRRA1 YAE1 YEATS4 YJEFN3 YOD1 YY1AP1 ZBTB11 ZBTB46 ZC3H10 ZC3HAV1L ZC3HC1 ZCCHC14 ZCCHC24 ZDHHC12 ZFP37 ZFP69B ZFTA ZFYVE19 ZFYVE28 ZIK1 ZKSCAN5 ZNF142 ZNF16 ZNF174 ZNF175 ZNF226 ZNF230 ZNF276 ZNF284 ZNF300 ZNF317 ZNF32 ZNF331 ZNF33A ZNF347 ZNF391 ZNF442 ZNF480 ZNF507 ZNF526 ZNF530 ZNF558 ZNF559 ZNF561 ZNF576 ZNF577 ZNF581 ZNF586 ZNF597 ZNF600 ZNF605 ZNF614 ZNF627 ZNF629 ZNF641 ZNF646 ZNF649 ZNF665 ZNF677 ZNF77 ZNF771 ZNF778 ZNF785 ZNF79 ZNF831 ZNF844 ZNF879 ZRSR2 ZSCAN21 ZSCAN9 ZSWIM4 ZSWIM7
Column: mmc2.xls-Table_S9-Unnamed_1

Paper: PMC10904281 (part 2 of 4)
